Paper: PMC6721087
Gene lists read by software from the paper's tables and supplementary files (Rummagene). Names were converted to human gene symbols, whatever the organism studied; row order is not kept.

Column: 12881_2019_881_MOESM1_ESM.docx-2-FP_Id
Caption: UCSC Genome Browser 52 sets of primers targeting all exons and splicing junctions of BRCA**1**  Supplementary Information. Table S1. Detail of BRCA1 primers used. Table S2. Detail of BRCA2 primers used. Table S3. Detail of ERBB2 primers used. Table S4. Detail of TP53 primers used. Table S5. Detail of multiplex PCR. Table S6. Detail of primers for Sanger sequencing. Table S7. Detail of the history of study cases who have mutations. (DOCX 41 kb)
Genes (8): E2F4 E2F6 E2F3 E2F7 E2F5 E2F8 E2F1 E2F2
